Gene lists read by software from the paper's tables and supplementary files (Rummagene). Names were converted to human gene symbols, whatever the organism studied; row order is not kept.

Genes (6): ENO1, ENO2, HK1, PFKFB3, PGK1, SLC5A5
Column: Data_Sheet_1.docx-2-Gene_name

Paper: PMC11996079
